Paper: PMC9915486
Gene lists read by software from the paper's tables and supplementary files (Rummagene). Names were converted to human gene symbols, whatever the organism studied; row order is not kept.

Column: media-2.xlsx-Oligo_pool_sequence-Gene_Symbols; media-5.xlsx-supplementary_table1-gene_symbol; media-5.xlsx-supplementary_table2-Gene_Symbols; media-5.xlsx-supplementary_table3-Gene_symbols
Genes (228): ACLY, ACO2, AGO2, ALDOA, ALYREF, ARID1A, ARID1B, ARID2, ATP11A, ATP12A, ATP6V1A, ATP6V1B2, BCS1L, BRD4, BRD7, CASC3, CCNH, CCT3, CCT4, CCT8, CHD1, CLP1, CMPK1, CNOT1, CNOT2, CNOT3, COX6B1, CPSF1, CPSF2, CPSF3, CPSF6, CREBBP, CS, CSTF3, CTCF, CYC1, DDX19B, DDX39B, DDX56, DERL2, DHX15, DHX29, DICER1, DIS3, DLAT, DLD, DLST, DNMT1, DNMT3A, DROSHA, EEF1D, EEF1G, EIF2B4, EIF2B5, EIF2S1, EIF2S3, EIF3B, EMG1, ENO2, EP300, ERCC2, ERCC3, ETF1, EXOSC2, EXOSC4, EXOSC5, EXOSC6, FBL, FH, FOS, FOXK1, GAPDH, GSPT1, GTF2A1, GTF2A2, GTF2E1, GTF2H1, GTF2H3, GTF2H4, HDAC1, HDAC2, HEATR1, HNRNPK, IDH3A, IGF2BP1, IGF2BP2, INO80, JUN, KDM1A, KDM4A, KDM6A, KMT2A, LDB1, LDHA, LIG1, LRPPRC, LSM2, LSM4, LSM6, MCM2, MCM3, MCM6, MED19, MED21, METTL14, METTL16, METTL3, MNAT1, NCBP1, NDUFA12, NDUFAF1, NDUFS1, NDUFS2, NDUFS3, NDUFV1, NME3, NOP2, NPAT, NUDT21, OGDH, PAPOLA, PAPOLG, PBRM1, PCF11, PCNA, PDHA1, PDIA6, PELO, PGK1, PHF10, PKM, POLA1, POLA2, POLD1, POLD2, POLD3, POLE, POLR1A, POLR1B, POLR1D, POLR2A, POLR2B, POLR2F, POLR2G, POLR2K, POLR3A, PPP1CB, PPP1CC, PPP2CA, PPP2R1A, PRDM2, PRIM1, PRIM2, PRPF31, PRPF38A, PRPF38B, PRPF4, RAD21, RBM22, RBM25, RBM8A, RELA, REST, RFC1, RFC4, RFC5, RNMT, RPL10, RPL11, RPL19, RPL30, RPL37, RPL5, RPL7A, RPS10, RPS12, RPS15A, RPS2, RPS24, RPS9, RUVBL1, SCO1, SCO2, SDHA, SDHAF1, SDHB, SDHC, SEC13, SEC61G, SEC62, SETD2, SF3A3, SLC25A1, SLC28A1, SLC28A3, SLC29A1, SLC29A2, SLC29A3, SLC29A4, SLC2A1, SMARCA4, SMARCB1, SMARCD1, SMC1A, SMC3, SMG5, SMG7, SOX2, STAG2, SURF1, TAF1, TAF12, TAF2, TAF5, TAF8, TCP1, TIAL1, TPI1, UCK2, UPF1, UPF2, UPRT, UQCRFS1, WDR12, XPO5, XRN2, YY1, ZC3H13

Column: media-5.xlsx-supplementary_table4-perturbation
Genes (181): ACLY, ACO2, AGO2, ALYREF, ARID1A, ARID2, ATP11A, ATP12A, ATP6V1A, BCS1L, BRD7, CASC3, CCNH, CCT3, CCT4, CHD1, CMPK1, CNOT2, CNOT3, COX6B1, CPSF2, CPSF6, CREBBP, CS, CSTF3, CTCF, CYC1, DDX19B, DDX39B, DDX56, DHX15, DHX29, DICER1, DIS3, DLAT, DLD, DLST, DNMT1, DNMT3A, DROSHA, EEF1D, EEF1G, EIF2S3, ENO2, ERCC2, ERCC3, ETF1, EXOSC2, EXOSC5, EXOSC6, FH, FOS, FOXK1, GAPDH, GTF2A1, GTF2A2, GTF2E1, GTF2H1, GTF2H3, GTF2H4, HDAC1, HDAC2, HNRNPK, IDH3A, IGF2BP1, IGF2BP2, INO80, JUN, KDM1A, KDM4A, KDM6A, KMT2A, LDB1, LDHA, LIG1, LRPPRC, LSM2, LSM4, LSM6, MCM2, MCM3, MCM6, MED21, METTL14, METTL16, METTL3, MNAT1, NCBP1, NDUFA12, NDUFAF1, NDUFS1, NDUFS2, NDUFV1, NME3, NOP2, NPAT, NUDT21, OGDH, PAPOLA, PAPOLG, PBRM1, PCF11, PCNA, PDHA1, PDIA6, PELO, PGK1, PHF10, PKM, POLA2, POLD1, POLD2, POLD3, POLE, POLR1A, POLR1B, POLR1D, POLR2B, POLR2F, POLR2K, POLR3A, PPP1CB, PPP2CA, PPP2R1A, PRDM2, PRIM1, PRPF38B, RAD21, RELA, REST, RFC4, RFC5, RNMT, RPL11, RPL30, RPS15A, RPS2, RPS9, SCO1, SCO2, SDHA, SDHAF1, SDHB, SDHC, SEC61G, SEC62, SETD2, SLC25A1, SLC28A1, SLC28A3, SLC29A1, SLC29A2, SLC29A3, SLC29A4, SLC2A1, SMARCA4, SMARCB1, SMARCD1, SMC1A, SMC3, SMG5, SMG7, SOX2, STAG2, SURF1, TAF12, TAF2, TAF5, TAF8, TIAL1, TPI1, UCK2, UPF1, UPF2, UPRT, UQCRFS1, WDR12, XPO5, XRN2, YY1, ZC3H13

Column: media-5.xlsx-supplementary_table5-Perturbations
Genes (81): ACO2, AGO2, ALYREF, ARID1A, BCS1L, CASC3, CCNH, CCT3, CCT4, CNOT2, CNOT3, CPSF6, CTCF, DDX56, DHX15, DHX29, DIS3, DNMT1, EEF1G, ERCC2, ERCC3, ETF1, EXOSC2, EXOSC5, EXOSC6, GTF2E1, GTF2H1, HNRNPK, JUN, LSM2, LSM4, LSM6, MCM2, MCM3, MCM6, MED21, METTL14, METTL3, MNAT1, NCBP1, NDUFS2, NOP2, NPAT, NUDT21, PBRM1, PCF11, PCNA, PGK1, POLA2, POLD1, POLD2, POLD3, POLE, POLR1A, POLR1B, POLR1D, POLR2B, POLR2K, PPP1CB, PRIM1, PRPF38B, RAD21, RFC5, RNMT, RPL11, RPL30, RPS15A, RPS2, RPS9, SCO1, SEC61G, SLC28A1, SMC3, TAF12, TAF2, TAF5, UPF1, UQCRFS1, WDR12, XRN2, YY1

Column: media-5.xlsx-supplementary_table6-Perturbations
Genes (36): CCNH, CCT3, CCT4, CNOT2, CNOT3, DDX56, DHX29, EEF1G, EXOSC2, EXOSC5, EXOSC6, HNRNPK, LSM2, LSM6, MCM3, METTL14, NCBP1, NOP2, NUDT21, PCF11, POLA2, POLD1, POLD2, POLD3, POLE, POLR1A, POLR1B, POLR1D, RFC5, RNMT, RPL11, RPL30, RPS15A, UPF1, WDR12, XRN2

Column: media-5.xlsx-supplementary_table7-Perturbations
Genes (59): ACO2, AGO2, ATP12A, BCS1L, CCNH, COX6B1, CPSF2, CPSF6, CSTF3, CYC1, DDX39B, DHX15, DIS3, DLAT, DLST, EEF1D, ERCC2, ERCC3, EXOSC5, EXOSC6, FOXK1, GAPDH, GTF2A2, GTF2H3, GTF2H4, HNRNPK, KMT2A, LRPPRC, LSM2, LSM4, METTL16, MNAT1, NCBP1, NDUFAF1, NDUFS1, NDUFS2, NDUFV1, NUDT21, PCF11, PDHA1, PGK1, PHF10, POLR1D, POLR2B, POLR2F, PRPF38B, SCO1, SCO2, SDHAF1, SLC25A1, SLC28A3, SLC29A3, SMC3, TAF2, TPI1, UCK2, XPO5, XRN2, ZC3H13

Column: media-5.xlsx-supplementary_table8-Perturbations
Genes (56): ACO2, ARID2, BCS1L, CCT4, CMPK1, CNOT3, COX6B1, CPSF2, CPSF6, CS, CTCF, CYC1, DHX29, DIS3, EEF1D, EEF1G, ETF1, EXOSC2, EXOSC5, EXOSC6, FH, GAPDH, GTF2A1, IDH3A, KDM1A, LRPPRC, METTL14, METTL3, MNAT1, NDUFAF1, NDUFS1, NDUFS2, NDUFV1, NOP2, PAPOLA, PGK1, PHF10, PKM, POLA2, POLD1, POLD2, POLR1B, POLR2F, RPS15A, SCO1, SCO2, SEC61G, SLC29A1, TAF5, TIAL1, UCK2, UPF2, UQCRFS1, XRN2, YY1, ZC3H13

Column: media-5.xlsx-supplementary_table9-LRPPRC
Genes (16): BCS1L, CYC1, MT-ATP6, MT-ATP8, MT-CO1, MT-CO2, MT-CO3, MT-CYB, MT-ND1, MT-ND2, MT-ND3, MT-ND4, MT-ND4L, MT-ND5, MT-ND6, NDUFS2

Column: media-5.xlsx-supplementary_table10-Perturbations
Genes (180): ACLY, ACO2, AGO2, ALYREF, ARID1A, ARID2, ATP11A, ATP12A, ATP6V1A, BCS1L, BRD7, CASC3, CCNH, CCT3, CCT4, CHD1, CMPK1, CNOT2, CNOT3, COX6B1, CPSF2, CPSF6, CREBBP, CS, CSTF3, CTCF, CYC1, DDX19B, DDX39B, DDX56, DHX15, DHX29, DICER1, DIS3, DLAT, DLD, DLST, DNMT1, DNMT3A, DROSHA, EEF1D, EEF1G, EIF2S3, ENO2, ERCC2, ERCC3, ETF1, EXOSC2, EXOSC5, EXOSC6, FH, FOS, FOXK1, GAPDH, GTF2A1, GTF2A2, GTF2E1, GTF2H1, GTF2H3, GTF2H4, HDAC1, HDAC2, HNRNPK, IDH3A, IGF2BP1, IGF2BP2, INO80, JUN, KDM1A, KDM4A, KDM6A, KMT2A, LDB1, LDHA, LIG1, LRPPRC, LSM2, LSM4, LSM6, MCM2, MCM3, MCM6, MED21, METTL14, METTL16, METTL3, MNAT1, NCBP1, NDUFA12, NDUFAF1, NDUFS1, NDUFS2, NDUFV1, NME3, NOP2, NPAT, NUDT21, OGDH, PAPOLA, PAPOLG, PBRM1, PCF11, PCNA, PDHA1, PDIA6, PELO, PGK1, PHF10, PKM, POLA2, POLD1, POLD2, POLD3, POLE, POLR1A, POLR1B, POLR1D, POLR2B, POLR2F, POLR2K, POLR3A, PPP1CB, PPP2CA, PPP2R1A, PRDM2, PRIM1, PRPF38B, RAD21, RELA, REST, RFC4, RFC5, RNMT, RPL11, RPL30, RPS15A, RPS2, RPS9, SCO1, SCO2, SDHA, SDHAF1, SDHB, SDHC, SEC61G, SEC62, SETD2, SLC25A1, SLC28A1, SLC28A3, SLC29A1, SLC29A2, SLC29A4, SLC2A1, SMARCA4, SMARCB1, SMARCD1, SMC1A, SMC3, SMG5, SMG7, SOX2, STAG2, SURF1, TAF12, TAF2, TAF5, TAF8, TIAL1, TPI1, UCK2, UPF1, UPF2, UPRT, UQCRFS1, WDR12, XPO5, XRN2, YY1, ZC3H13

Column: media-5.xlsx-supplementary_table10-Gene_symbols
Genes (1952): AARS1, AASDH, ABCB1, ABCB8, ABCB9, ABCC2, ABCE1, ACADVL, ACAT2, ACBD3, ACCS, ACER2, ACKR2, ACLY, ACO2, ACOT7, ACSL3, ACTB, ACTN2, ACYP2, ADAMTS1, ADAMTS18, ADAMTS20, ADARB2, ADAT3, ADCY10, ADCY5, ADCY9, ADD2, ADGRA2, ADHFE1, ADI1, ADO, AEBP2, AEN, AFDN, AFF3, AFG2B, AGBL2, AGBL3, AGFG2, AGO2, AHCTF1, AHI1, AIG1, AIRIM, AK5, AKAP12, AKAP9, AKIRIN2, AKR1A1, ALCAM, ALDH1A2, ALDH1L2, ALDOA, ALG6, ALG8, ALG9, ALKBH3, ALS2, ALX1, AMMECR1, AMOT, AMOTL2, ANGPT1, ANK1, ANKH, ANKHD1, ANKRD33B, ANKRD44, ANKRD54, ANKRD6, ANKS1B, ANO8, AP1B1, AP3B2, AP3M2, AP3S2, AP4E1, AP5M1, AP5S1, APBB2, APC2, API5, APOC1, APOLD1, APOOL, ARC, ARF4, ARF6, ARFIP1, ARHGAP15, ARHGAP19, ARHGAP29, ARHGAP42, ARHGEF28, ARHGEF37, ARHGEF39, ARID1A, ARID2, ARID3B, ARID5A, ARID5B, ARL17A, ARMC10, ARMCX6, ARMH4, ARPIN, ARRDC4, ARSJ, ASAH2B, ASCC1, ASF1A, ASF1B, ASH1L, ASNS, ASS1, ASXL1, ATF3, ATF4, ATF6B, ATF7IP, ATG12, ATG16L1, ATG7, ATL1, ATOSA, ATP11A, ATP11B, ATP5MC3, ATP6V1A, ATP6V1C2, ATP6V1D, ATP6V1E2, ATP9B, ATRX, AVL9, AZI2, B4GALNT3, B4GALT5, B4GALT6, B9D1, B9D2, BAG2, BAHD1, BAK1, BAP1, BBS1, BCAT1, BCAT2, BCDIN3D, BCKDHB, BCL2L13, BCL2L2-PABPN1, BCL7B, BCLAF1, BCO1, BDKRB2, BDP1, BECN1, BEND4, BEX3, BEX4, BFAR, BHLHA15, BICDL1, BIN2, BIRC5, BLCAP, BLMH, BLOC1S2, BMP2, BMP3, BMP6, BNC2, BRD10, BRD2, BRD7, BRF2, BRI3, BRIP1, BRMS1, BRWD1, BSPRY, BTAF1, BTBD2, BTG1, BTG3, BTLA, BTN2A1, BTN3A3, C10orf95, C11orf96, C12orf43, C12orf57, C15orf61, C19orf47, C1GALT1, C1QTNF1, C1R, C1orf54, C1orf56, C2, C2CD5, C3orf52, C4orf36, C5orf22, C6orf132, C6orf163, C8orf89, C9orf85, CABCOCO1, CABLES1, CACNA1C, CACNB4, CADM2, CALCB, CALCOCO1, CAMLG, CAMTA1, CANX, CAPN1, CAPN15, CAPNS1, CARS1, CASC3, CASP3, CATSPER3, CATSPERD, CBX6, CCBE1, CCDC102A, CCDC102B, CCDC106, CCDC110, CCDC117, CCDC121, CCDC137, CCDC142, CCDC174, CCDC178, CCDC186, CCDC192, CCDC200, CCDC61, CCDC8, CCDC80, CCDC88A, CCDC88C, CCDC92, CCNA2, CCNB1IP1, CCNE2, CCNL1, CCR6, CCSAP, CCT3, CCZ1, CD151, CD46, CD59, CD63, CDADC1, CDC14B, CDC16, CDC42EP4, CDC50A, CDC5L, CDC6, CDCA4, CDCA5, CDCA8, CDH7, CDIPT, CDK16, CDK19, CDK2, CDK8, CDKN1B, CDR2L, CDV3, CEBPG, CELSR3, CENPI, CENPQ, CENPX, CEP112, CEP162, CEP295, CEP350, CEP43, CEP55, CEP95, CERS1, CERS6, CERT1, CFAP161, CFAP20DC, CFAP221, CFAP298, CFAP36, CFAP43, CFAP96, CFAP97, CFLAR, CGRRF1, CHAC1, CHCHD10, CHD1, CHD2, CHIC1, CHMP1A, CHMP2B, CHODL, CHRM3, CHRM5, CHST8, CHURC1, CIAO1, CIMIP5, CIPC, CKAP2, CKLF-CMTM1, CLCN3, CLCN4, CLDN15, CLEC16A, CLK3, CLMP, CLNS1A, CLOCK, CLP1, CLSTN2, CLVS2, CMC1, CMPK1, CMTM8, CNFN, CNIH2, CNIH3, CNNM1, CNOT7, COCH, COG3, COIL, COL21A1, COL27A1, COL4A4, COL5A1, COL5A3, COLEC11, COLQ, COMMD9, COMTD1, COPZ1, COQ10A, COQ3, CORO7, COX18, COX6B1, CPAP, CPEB4, CPM, CPS1, CPSF2, CPSF6, CRCP, CREBBP, CREG1, CREG2, CRELD2, CROCC, CRY1, CS, CSAD, CSPP1, CSTF3, CTCF, CTDSPL2, CTH, CTNNA3, CTSB, CTSK, CTTNBP2NL, CTXN1, CUEDC1, CUL4A, CUTC, CWF19L1, CXCR4, CYC1, CYP27A1, CYTH1, CYTH2, DAD1, DAPK3, DBT, DCAF11, DCAF7, DCHS2, DCLRE1A, DCLRE1C, DCP1A, DCTN2, DCTN3, DCTN5, DCUN1D1, DDAH1, DDB2, DDIT4, DDIT4L, DDR1, DDR2, DDRGK1, DDX19B, DDX27, DDX39B, DDX3X, DDX50, DDX56, DENND1B, DENND4C, DENND5B, DENR, DEPDC1B, DEXI, DGKB, DHODH, DHRS2, DHX15, DHX16, DHX30, DIAPH3, DICER1, DIP2C, DIRAS3, DIS3, DISC1, DLAT, DLC1, DLD, DLG3, DLL1, DMAC2L, DMKN, DNAAF2, DNAH12, DNAH3, DNAH6, DNAH7, DNAJA1, DNAJA2, DNAJA3, DNAJB1, DNAJC12, DNAJC25, DNAJC30, DNMT1, DNMT3A, DNMT3B, DNTTIP2, DOCK1, DOCK3, DOCK8, DOLPP1, DPF2, DPM1, DPP4, DPY19L3, DPY30, DPYS, DRAM1, DRC1, DRC10, DROSHA, DSN1, DTX3L, DUSP1, DUSP10, DUSP18, DUSP3, DUSP5, DUSP8, DYNC1LI2, DYNLL1, DYSF, E2F7, EBPL, ECE1, ECH1, ECT2L, EDC4, EEF1AKMT3, EEF1AKMT4, EEF1B2, EEF1D, EEPD1, EFCAB14, EFHC2, EFNA5, EFNB1, EFNB2, EFTUD2, EGFR, EGR1, EHBP1L1, EID1, EIF1, EIF2S3, EIF3C, EIF4A2, EIF4B, EIF4E3, EIF4EBP1, EIF5, EIPR1, ELAVL1, ELAVL3, ELL, ELP4, EMC6, EMC8, EMILIN2, EML2, EN1, ENAH, ENKUR, ENOX2, ENPP2, ENTPD7, ENTREP3, EPAS1, EPB41L4A, EPHA10, EPPK1, ERC2, ERICH6, ERP29, ESAM, ETF1, ETV7, EVI5, EXO1, EXOC3, EXOC4, EXOSC9, EXT1, EXTL3, EYA4, EZH2, F13B, FAAP24, FAIM, FAM114A1, FAM120C, FAM13B, FAM149B1, FAM168B, FAM220A, FAM229B, FAM234B, FAM241A, FAM3C, FANCA, FANCE, FANCL, FAR1, FBLIM1, FBXL15, FBXL17, FBXL2, FBXL5, FBXL7, FBXO30, FBXO7, FBXO9, FDFT1, FER1L6, FGD1, FGD3, FGF12, FGF13, FGF18, FHIT, FIBP, FIP1L1, FITM2, FLAD1, FLOT2, FLRT2, FLRT3, FNBP1, FNBP4, FNIP2, FOSB, FOSL2, FOXJ3, FOXK1, FRAT1, FRMD5, FRMPD4, FRZB, FSAF1, FSCN1, FSCN3, FSIP2, FTL, FTO, FXYD5, FXYD6, FYCO1, GABRG3, GADD45A, GADD45B, GADD45G, GALNT6, GALNTL5, GALNTL6, GAN, GAPDH, GARRE1, GARS1, GATAD1, GBX1, GCC2, GCNT1, GDE1, GDF7, GEMIN8, GGNBP2, GGPS1, GINM1, GJA1, GK5, GLA, GLI2, GLRX3, GMDS, GMNN, GNA13, GNAQ, GNGT1, GOLGA4, GOLPH3, GPAA1, GPATCH1, GPATCH4, GPATCH8, GPBP1L1, GPC2, GPC5, GPM6A, GPR107, GPR137C, GPR146, GPR153, GPR155, GPR19, GPR63, GPR85, GPRC5B, GPS2, GPT2, GRAMD1B, GRK7, GRM1, GRM5, GRM8, GSDME, GSG1L, GSTP1, GTF2A1, GTF2A2, GTF2H1, GTF2H3, GTF2IRD2, GUCY1A2, GUSB, GXYLT1, GYPC, H1-0, H1-2, H1-3, H1-4, H2AC6, H2BC15, H2BC21, H2BC6, H2BC8, H2BC9, H3-3A, H3-3B, H3C10, H3C12, H4C3, H4C8, HACD1, HADHB, HAND1, HAPLN3, HAUS2, HAUS4, HBEGF, HBP1, HCFC1, HDAC1, HDAC2, HDAC6, HDHD2, HES1, HES6, HEXIM1, HGSNAT, HID1, HIPK1, HIVEP2, HLA-DMA, HLA-DPB1, HMCN1, HMGA2, HMGCR, HMGXB4, HMOX1, HNRNPA3, HNRNPF, HNRNPLL, HOOK3, HOXA11, HOXA9, HOXB13, HOXB2, HOXB3, HOXC13, HPS6, HRAS, HRK, HS1BP3, HS6ST1, HSDL1, HSP90B1, HSPA13, HSPA1A, HSPA1B, HSPA2, HSPA5, HSPA8, HSPB8, HSPE1, IARS1, IARS2, ID2, ID3, IDH3A, IDI1, IER3, IER5, IFI16, IFNGR1, IFRD1, IFT38, IFT43, IGBP1, IGF2BP1, IGF2BP2, IGF2R, IGFBP5, IGHMBP2, IL11RA, IL13RA1, IL15, IL17RC, IL1RAP, IL20RB, IL5RA, IL6R, ILKAP, IMPA1, INAVA, INCENP, ING3, INO80, INO80D, INPP4A, INSIG1, INTS11, INTS8, INTU, IPO9, IRAK1, IRAK4, IRF2BP2, IRGQ, IRS4, IRX3, ITFG2, ITGA1, ITGA7, ITGAD, ITGAV, ITM2C, ITPR1, ITPR3, ITPRIP, ITPRIPL1, JADE3, JARID2, JCAD, JMJD6, JUN, JUNB, JUND, KALRN, KANK3, KANSL1L, KANTR, KARS1, KCNB1, KCNH5, KCNIP3, KCNJ6, KCNK2, KCNQ2, KCNT2, KCP, KCTD12, KCTD20, KDELR1, KDM1A, KDM4A, KDM4D, KHDC1, KHDC4, KIAA0319L, KIAA0753, KIAA0825, KIAA1586, KIAA1671, KIF13A, KIF13B, KIF15, KIF1C, KIF23, KIF5A, KIF5C, KIF6, KIF9, KIFC2, KLC1, KLF10, KLF6, KLHDC2, KLHL15, KLHL42, KLHL7, KLRC3, KMT2A, KMT5B, KNOP1, KNSTRN, KPNA4, KRR1, KRT18, KTI12, L3MBTL3, LAMB2, LAMP2, LANCL2, LAT2, LDHA, LDLR, LEMD2, LGALSL, LIG1, LIMK1, LIMS1, LIN37, LINGO1, LIPH, LMNB1, LMO7, LMTK2, LONP1, LOX, LPXN, LRGUK, LRIF1, LRP11, LRP1B, LRPPRC, LRRC3, LRRC47, LRRC58, LRRC8D, LRRN2, LSAMP, LSM1, LSM10, LSM3, LSM6, LSM8, LURAP1L, LUZP1, LY96, LYG1, LYN, LYPD1, LYPD5, M1AP, MACIR, MAFG, MAGI1, MAML3, MAOA, MAP1B, MAP3K10, MAP3K21, MAP3K4, MAP4K3, MAP7D3, MAPK8IP3, MAPKAP1, MARCHF6, MARCKSL1, MARF1, MARK3, MARK4, MARS1, MAST2, MAST3, MATCAP2, MAU2, MBIP, MBLAC2, MBOAT2, MCEE, MCM10, MCM3, MCM3AP, MCPH1, MDM2, MDM4, MEA1, MED1, MED22, MED28, MED4, MED6, MEF2C, MEF2D, MEI1, MEIS1, MEPCE, METTL16, METTL2A, METTL8, MEX3A, MFAP1, MFSD12, MGAM, MGAM2, MGARP, MGAT3, MGAT4C, MGST1, MIA3, MICA, MICAL1, MIEN1, MIER1, MIF, MITD1, MLF1, MLLT11, MNAT1, MND1, MNS1, MNX1, MOB4, MON2, MORC4, MORF4L1, MOV10, MPDZ, MPP2, MPP7, MPPED2, MPRIP, MR1, MRM2, MRNIP, MRPL16, MRPL27, MRPL28, MRPS10, MRPS21, MRPS27, MRPS33, MSH3, MSH4, MSRB3, MSTO1, MSX1, MT-ATP6, MT-ATP8, MT-CO1, MT-CO2, MT-CO3, MT-CYB, MT-ND1, MT-ND2, MT-ND3, MT-ND4, MT-ND4L, MT-ND5, MT-ND6, MTCL3, MTF1, MTHFD1L, MTHFD2, MTIF3, MTMR1, MTMR14, MTR, MTRFR, MTUS1, MVK, MXI1, MXRA7, MXRA8, MYCBP2, MYO3A, MYO5B, MYOM1, MYRFL, MYRIP, MYT1, N4BP1, NAA10, NAA16, NAA30, NAALAD2, NAALADL2, NABP2, NACC2, NALCN, NANOS1, NANOS3, NAT10, NBAS, NBEA, NBPF12, NBR1, NCALD, NCAM1, NCAM2, NCBP2AS2, NCKAP1L, NCOA6, NCOA7, NDC1, NDE1, NDFIP1, NDRG1, NDUFA12, NDUFAF1, NDUFAF6, NDUFC2, NDUFS1, NDUFS6, NEB, NECTIN2, NECTIN4, NEDD4, NEFH, NEFL, NEFM, NEK9, NEMP1, NEXMIF, NEXN, NFAM1, NFATC2IP, NFE2L1, NFILZ, NFIX, NFKBIL1, NFU1, NGDN, NGRN, NHSL2, NIBAN1, NIF3L1, NIFK, NIP7, NIPAL1, NIPSNAP2, NKAIN2, NKAPD1, NKTR, NLGN2, NME6, NMNAT2, NMRK1, NOC4L, NOL8, NOMO2, NOP10, NOP58, NOTCH3, NOVA2, NPAS3, NPAT, NPC1, NPHP1, NPHP4, NPIPB2, NPR3, NPTX1, NR1D1, NR1H3, NR2F1, NR4A2, NR4A3, NRCAM, NRG1, NRG2, NRIP1, NRXN1, NRXN3, NSRP1, NT5C, NT5M, NTN1, NUBP2, NUCB1, NUDT3, NUFIP2, NUMA1, NUP160, NUP93, NUPR1, NUTM2E, NVL, NYX, OAF, ODAD4, OGDH, OGFOD1, OGFR, OLAH, OLFM2, ONECUT1, OPA3, ORC1, ORMDL1, OSBP, OSBPL2, OVGP1, OXCT1, OXSM, PACS1, PAFAH2, PAG1, PAGR1, PALD1, PALM, PANK2, PANO1, PAOX, PAPOLA, PAPOLG, PAQR4, PARP6, PATJ, PAX2, PBLD, PBRM1, PBX3, PCCB, PCDH10, PCDH19, PCDH9, PCDHGA10, PCDHGB6, PCGF6, PCID2, PCK2, PCNX2, PCSK7, PCYOX1, PDCD2L, PDCD6IP, PDCD7, PDE1A, PDE6D, PDHA1, PDIA6, PDLIM1, PDPR, PDSS2, PEF1, PER1, PEX11B, PEX13, PEX26, PFN2, PGAM5, PGBD2, PGBD4, PGBD5, PGK1, PGLYRP2, PHACTR1, PHAX, PHC2, PHEX, PHF10, PHF21B, PHF8, PHGDH, PHKB, PHLDB3, PHLPP2, PHTF1, PHTF2, PHYKPL, PI4K2A, PIAS2, PIBF1, PIGL, PIGM, PIGX, PIH1D1, PIK3C3, PIK3IP1, PIP5KL1, PIR, PITHD1, PITRM1, PKD1L3, PKM, PLA2G4C, PLAGL2, PLAT, PLCB4, PLD3, PLEKHA6, PLEKHJ1, PLK2, PLK3, PLK4, PLPBP, PLS1, PLSCR2, PMAIP1, PNP, PNPLA2, PNPT1, PNRC1, POC1B, PODXL2, POGLUT1, POLE3, POLM, POLR1A, POLR1D, POLR2E, POLR2I, POLR3A, POPDC2, POR, POU3F3, PPARG, PPARGC1B, PPFIA2, PPIL1, PPIL2, PPIP5K1, PPM1G, PPME1, PPP1CB, PPP1R10, PPP1R12B, PPP1R13L, PPP1R15A, PPP1R3B, PPP1R42, PPP1R7, PPP1R8, PPP2CA, PPP2R1A, PPP2R2D, PPP2R5B, PPP4R3B, PRCC, PRDM2, PRELID2, PRKACB, PRKCI, PRMT1, PRMT3, PRP4K, PRPF38B, PRPF39, PRR4, PRR5L, PRRG1, PRSS23, PRTG, PRUNE1, PRXL2A, PSAT1, PSMB6, PSMC4, PSMD13, PSMD7, PSPC1, PTCHD4, PTGR1, PTGR3, PTH2R, PTK7, PTMS, PTP4A2, PTPMT1, PTPN12, PTPN22, PTPN23, PTPRB, PTPRD, PTPRS, PTPRU, PTTG1IP, PVR, PXDN, PXMP2, PYGL, PYY, R3HDM2, RAB10, RAB35, RAB37, RAB5C, RAB8A, RABAC1, RABGAP1L, RABGEF1, RABIF, RAD21, RAD23A, RADX, RALGPS1, RANBP6, RAP1GDS1, RAPGEF5, RASGEF1C, RASSF3, RASSF4, RASSF8, RBBP6, RBFA, RBFOX3, RBM10, RBM26, RBM39, RBMX2, RBMXL1, RBX1, RCAN1, RCAN3, RCE1, RCL1, RDH5, RECK, RECQL4, REEP3, RELA, REPIN1, REST, RETREG2, REX1BD, REXO4, RFC3, RGMA, RGS5, RGS7, RHBDD1, RHBDD3, RHBDF2, RHBDL2, RHNO1, RICTOR, RIF1, RIMS2, RIOK3, RIOX1, RIPK1, RMP64, RNASEH1, RND3, RNF103-CHMP3, RNF113A, RNF114, RNF121, RNF145, RNF157, RNF168, RNF217, RNF38, RNF41, RNF5, RNH1, RNMT, RO60, ROBO1, ROBO2, ROPN1L, RORA, RPE, RPF2, RPL30, RPL37, RPS19BP1, RPS29, RPS6KA1, RRAS2, RRM1, RRM2, RRP15, RRP7A, RSBN1L, RSF1, RSL1D1, RSPH10B, RSRC2, RSRP1, RTL10, RTN3, RTN4IP1, RTN4RL2, RUFY3, RUVBL2, RWDD2A, RXYLT1, RYBP, RYK, RYR2, S100A10, S100Z, S1PR3, SACK1G, SAMD9, SARS1, SASS6, SAT1, SCAMP5, SCART1, SCG3, SCLT1, SCN2A, SCO1, SCOC, SCUBE3, SDE2, SDF2, SDHA, SDHB, SEC14L1, SEC22C, SEC62, SECISBP2L, SELENOO, SEMA3C, SEMA6A, SEMA6C, SERPINH1, SERTAD3, SESN2, SESN3, SETD2, SETD7, SF3B3, SF3B6, SFMBT1, SFMBT2, SGCG, SGK3, SHCBP1, SHISA2, SHISA5, SHLD3, SHOX2, SHROOM3, SIAH1, SIAH2, SIK3, SIM2, SIN3B, SIRT5, SIRT6, SKAP2, SKI, SLC10A4, SLC12A6, SLC13A3, SLC19A3, SLC1A5, SLC20A2, SLC25A1, SLC25A17, SLC25A18, SLC25A19, SLC25A32, SLC25A34, SLC25A36, SLC25A44, SLC25A48, SLC26A7, SLC27A1, SLC29A1, SLC29A2, SLC2A10, SLC2A3, SLC30A5, SLC33A2, SLC35A1, SLC35B4, SLC35E2B, SLC36A4, SLC37A4, SLC38A1, SLC38A2, SLC3A2, SLC41A3, SLC44A5, SLC4A10, SLC67A2, SLC6A4, SLC6A6, SLC7A1, SLC7A11, SLC7A5, SLC7A6, SLC9A8, SLC9A9, SLFN11, SLIT2, SMAD4, SMAD5, SMAD6, SMARCA4, SMARCB1, SMARCD1, SMC1A, SMC3, SMG1, SMG5, SMG7, SMIM10L1, SMIM14, SMIM7, SMOC1, SMPD2, SMS, SMYD4, SNCA, SNRNP48, SNRPB2, SNX10, SNX18, SNX30, SOAT1, SOHLH2, SORCS1, SORT1, SOX11, SOX2, SOX4, SOX9, SP3, SPAG6, SPC25, SPDL1, SPDYA, SPECC1L, SPEN, SPIN3, SPTLC2, SPTY2D1, SQLE, SRRD, SRSF10, SRSF4, SS18, SSC4D, SSUH2, ST6GALNAC6, STAG1, STAG2, STAM, STAP2, STAU2, STC2, STK31, STK38, STK4, STMP1, STON2, STPG4, STRN, STRN4, STS, STX10, STX12, STX16, STX8, STXBP2, STXBP5L, STXBP6, SUCLG2, SUCO, SUMF2, SUMO2, SUSD4, SV2B, SVIP, SYDE1, SYNCRIP, SYNE1, SYNE3, SYT1, SYT11, SYT14, TAF15, TAF1D, TAF3, TAF5L, TAF7, TAGLN2, TANGO6, TAOK2, TAOK3, TATDN1, TATDN2, TBC1D1, TBC1D12, TBC1D32, TBCE, TBL1X, TBX18, TCEAL7, TCF25, TDRD3, TDRD6, TECR, TEFM, TENM1, TERF1, TES, TESC, TEX14, TFDP2, TFRC, TGFBR3, THADA, THAP11, THTPA, TIA1, TIAL1, TICAM1, TIMCC, TIMELESS, TIMM13, TIMM23, TIMM23B, TIMM50, TIMMDC1, TINF2, TIPIN, TLCD5, TLR1, TMBIM6, TMCC2, TMED7-TICAM2, TMEM140, TMEM14A, TMEM18, TMEM185B, TMEM205, TMEM223, TMEM245, TMEM267, TMEM272, TMEM39B, TMEM47, TMEM50A, TMEM87A, TMEM98, TMSB10, TMX3, TNFRSF10B, TNFRSF13C, TNFRSF8, TNFRSF9, TNIP2, TNNT1, TNPO2, TNRC18, TNRC6A, TNXB, TOB1, TOGARAM1, TOM1L2, TOMM20, TOMM5, TOP3A, TP53INP1, TPI1, TPM4, TPP2, TRA2B, TRABD2B, TRAF4, TRAK1, TRAPPC1, TRAPPC14, TRAPPC3, TRAPPC3L, TRHDE, TRIM13, TRIM27, TRIM36, TRIM6, TRIM71, TRIML2, TRIP11, TRMT13, TRMT1L, TRMT6, TROAP, TRPC1, TRPC4, TSC22D2, TSC22D3, TSGA10, TSPAN14, TSR2, TSSC4, TTC14, TTC39C, TTC4, TTC9C, TTF1, TTF2, TTI2, TTK, TTL, TTLL5, TTLL7, TTYH2, TUBA1A, TUBB, TUBB2B, TUG1, TUSC1, TWF2, TXNDC16, TXNIP, TYW5, UBA5, UBC, UBE2I, UBE2L3, UBE2QL1, UBE3D, UBL3, UBQLN2, UBR2, UBR4, UBXN6, UCK2, UFM1, UFSP1, UGCG, UGP2, UHMK1, UNC13A, UNC93B1, UPF1, UPF2, UPF3B, UPP1, URB2, URGCP, USP11, USP28, USP30, USP42, USP49, UST, VAC14, VAMP2, VAPA, VAV2, VCL, VEGFA, VEGFB, VEPH1, VGLL4, VIM, VIPR2, VIRMA, VN1R1, VPS26B, VPS37A, VRTN, VSTM4, VWA3A, VWA3B, VWA8, WAC, WBP2NL, WDR27, WDR43, WDR45, WDR77, WDR81, WDR86, WDR88, WDTC1, WIF1, WNT5B, WRAP73, WWOX, XBP1, XKR6, XKR9, XPC, XPO5, XPOT, XRCC1, XRCC2, XYLT1, YARS1, YIPF2, YPEL5, YTHDF2, YWHAB, YY1, YY1AP1, ZBBX, ZBED11, ZBED3, ZBTB20, ZBTB34, ZBTB43, ZBTB7A, ZC3H13, ZC3H7A, ZC3H8, ZCCHC8, ZCRB1, ZCWPW2, ZDBF2, ZDHHC3, ZDHHC4, ZDHHC7, ZFAT, ZFC3H1, ZFHX2, ZFHX3, ZFHX4, ZFP28, ZFP36L1, ZFYVE16, ZFYVE19, ZFYVE21, ZFYVE28, ZFYVE9, ZGRF1, ZHX1, ZHX3, ZIC5, ZKSCAN1, ZMAT3, ZMYM5, ZNF142, ZNF148, ZNF160, ZNF165, ZNF180, ZNF195, ZNF217, ZNF22, ZNF225, ZNF24, ZNF254, ZNF26, ZNF260, ZNF275, ZNF280C, ZNF3, ZNF30, ZNF311, ZNF333, ZNF337, ZNF354A, ZNF391, ZNF404, ZNF425, ZNF430, ZNF44, ZNF461, ZNF496, ZNF503, ZNF506, ZNF527, ZNF529, ZNF536, ZNF548, ZNF563, ZNF585A, ZNF589, ZNF593, ZNF608, ZNF614, ZNF618, ZNF668, ZNF672, ZNF689, ZNF701, ZNF703, ZNF708, ZNF736, ZNF75A, ZNF761, ZNF765, ZNF799, ZNF804B, ZNF814, ZNF816-ZNF321P, ZNF823, ZNF83, ZNRF3, ZRSR2, ZSCAN12, ZSCAN18, ZSCAN4, ZSWIM3, ZSWIM5, ZSWIM7, ZXDA

Column: media-5.xlsx-supplementary_table11-Synthesis_merged_DEGs_significant_p_0_05_in_at_least_one_perturbation
Genes (43): BRWD1, BTG3, CLOCK, CLU, CYC1, DDX3X, DNAJC12, DROSHA, EFCAB14, EGFR, FRMD5, FYCO1, GABARAP, GINM1, GPC5, HAND1, HOXA9, IGF2R, INSIG1, KIF23, LMO7, MAP4K3, MIA3, NAV2, NCAM1, NIPAL1, NSRP1, PDLIM3, PHTF2, PRTG, REEP3, SHCBP1, STYX, SYT1, TGFBR3, TMEM245, TNRC6A, TNRC6B, UHMK1, WEE1, YY1AP1, ZBTB20, ZHX3

Column: media-5.xlsx-supplementary_table11-Unnamed_11
Genes (42): BRWD1, BTG3, CLOCK, CLU, CYC1, DDX3X, DICER1, DNAJC12, EFCAB14, EGFR, FRMD5, FYCO1, GINM1, GPC5, HAND1, HOXA9, IGF2R, INSIG1, KIF23, LMO7, MAP4K3, MIA3, NAV2, NCAM1, NIPAL1, NSRP1, PDLIM3, PHTF2, PRTG, REEP3, SHCBP1, STYX, SYT1, TGFBR3, TMEM245, TNRC6A, TNRC6B, UHMK1, WEE1, YY1AP1, ZBTB20, ZHX3
